Paper: PMC12797521
Gene lists read by software from the paper's tables and supplementary files (Rummagene). Names were converted to human gene symbols, whatever the organism studied; row order is not kept.

Column: 12885_2025_Article_15360.nxml-Table_1-Gene; 12885_2025_15360_MOESM2_ESM.xlsx-Sheet1-Unnamed_1
Genes (33): FANCE BMPR1A BRCA1 MSH2 CBL BAP1 CDH1 RAF1 MSH6 STK11 DICER1 KRAS MEN1 SMARCB1 PTEN MLH1 PALB2 NF1 SDHC CHEK2 HRAS TP53 BARD1 PMS2 BRAF CDKN2A ATM RB1 RET SDHA APC SMAD4 BRCA2

Column: 12885_2025_15360_MOESM5_ESM.xlsx-Sheet1-Unnamed_0
Genes (27): MYL2 CALM2 APOB CACNA1S SCN5A TTN KCNQ1 TNNI3 HNF1A MYBPC3 TNNT2 RYR1 TPM1 ACVRL1 SMAD3 MYH7 LDLR ACTA2 DSP ATP7B GLA MYL3 BTD COL3A1 FBN1 GAA PCSK9
